Paper: PMC11555341
Source: Rummagene, which extracts columns of genes from supplementary tables. Genes are given as human symbols even where the study used another organism, and not in the table's order.

Column: mmc1.pdf-6-CDH1; mmc2.pdf-18-CDH1
Genes (51): GRN, KIT, PROS1, LCK, PVR, PDCD1LG2, ESAM, FLT3, CSF3, ERBB2, OSM, BST2, VTN, PSAP, RNASE2, PTPRM, VEGFA, CD6, CD86, IL1A, FN1, CD52, SEMA3F, NPR1, CALCR, CD200, ENTPD1, CD226, PECAM1, THBS1, NAMPT, KLRK1, TNF, CRYGC, CSPG4, AGRN, EGF, TNFSF12, F11R, IL16, VWF, AGT, TNFRSF9, NCAM1, LAIR1, MPZ, SEMA3B, CD80, SELPLG, MIF, SPP1
